Source: Rummagene, which extracts columns of genes from supplementary tables. Genes are given as human symbols even where the study used another organism, and not in the table's order.

Genes (8): ASL, OAT, SRM, PRODH, ALDH18A1, AMD1, SMS, ASS1
Column: IMB-34-632-s001.docx-1-Gene

Genes (9): OAT, ASL, SMS, AMD1, PRODH, ALDH18A1, PYCR1, ASS1, SRM
Column: IMB-34-632-s001.docx-6-Enzyme; IMB-34-632-s001.docx-7-Enzyme; IMB-34-632-s001.docx-8-Enzyme; IMB-34-632-s001.docx-9-Enzyme; IMB-34-632-s001.docx-10-Enzyme; and 4 more

Genes (10): PYCR1, SRM, ASS1, PRODH, SMS, OTC, AMD1, ALDH18A1, ASL, OAT
Column: IMB-34-632-s001.docx-20-Abbre-viation

Paper: PMC12419136
